Paper: PMC9742599
Gene lists read by software from the paper's tables and supplementary files (Rummagene). Names were converted to human gene symbols, whatever the organism studied; row order is not kept.

Column: Table_1.DOCX-0-No
Caption: 1–10 mbar for 8 h. The moisture content of each sample was shown in **Supplementary Table 1**  Click here for additional data file
Genes (13): ARHGEF15, ATP5PF, C2, C3, C4A, C5, C6, C7, F2, F3, F5, F7, F8
